Paper: PMC9408825
Source: Rummagene, which extracts columns of genes from supplementary tables. Genes are given as human symbols even where the study used another organism, and not in the table's order.

Column: ijms-23-08893.nxml--Neurotrophin
Caption: they are involved in local clinical conditions such as bone formation, healing, and restructuring (**Table 2**)  The effect of neuropeptides on boneCGRPSPVIPPACAPNPY
Genes (5): BDNF GDNF NGF NTF3 NTF4
